Paper: PMC7492791
Gene lists read by software from the paper's tables and supplementary files (Rummagene). Names were converted to human gene symbols, whatever the organism studied; row order is not kept.

Column: v1.xml-Table_2-Gene
Genes (12): GAPDH, GRM1, RBM3, RPS6KB1, HOMER1, CHAT, GALR1, SLC2A5, RAB11A, BAP1, GNG2, TIMP1

Column: v1.xml-Table_3-Gene
Genes (14): BCL2, CARTPT, CACNA1B, EPHA2, DPP6, DPP10, BECN1, NEFH, DYNLL1, MSR1, GABRA1, RAB4A, NES, IAPP

Column: v1.xml-Table_4-Gene
Genes (64): TIMP1, DYNLL1, SAA4, NEFL, BCHE, PPP3CC, GRM2, IGF2R, KCNA2, CHRNB4, CACNA1B, CAST, GLRX, DAB1, HOMER1, RGS13, RPS6KB1, ADRA2A, GABRG3, GRIN2B, GABRA4, GABBR1, RAB5A, GRIA1, CHRNA5, ATG10, RGS9, GRIK3, GNG2, CHAT, RAB11A, GABRA1, MAP2, CHRNA4, MSR1, PRKCE, HDLBP, SNCB, ACTB, SLC2A3, DRD4, NCOR2, CLTC, BCL2, DRD3, LAMP1, DRD2, HSD17B1, APCS, GRM1, NR4A2, CTSC, GRM5, NEFM, CARTPT, SLC2A4, CSF1, CHRNA2, ERCC1, SLC2A5, NCSTN, NR3C1, KCNIP1, PPT1

Column: v1.xml-Table_5-Gene
Genes (62): CHRM1, NR3C1, NCOR2, ACTB, KCNA2, KCNA6, DLG3, SAA4, LAMP1, SNCG, HTR3A, ERBIN, APP, BECN1, GNG2, SLC2A5, SOD1, SOD2, DRD4, HSD17B1, PPP2CA, GRM2, GRIN2D, GRM1, CHAT, SNCAIP, BCHE, B2M, CHRM3, DPP6, NGF, CHRNA4, HDLBP, GRM7, RPS6KB1, DRD2, NCSTN, PPP3CC, GRM5, NEFL, TUBA4A, RAB11A, ERCC1, HOMER1, NRP1, NEFM, SYAP1, STX7, TIMP1, LRP1, MAP2, RGS9, CHRNA2, GRIK2, MSR1, DPP10, GRM8, HSP90AA1, DNAJA1, IGF2R, CHRNA1, MYO5B

Column: v1.xml-Table_6-Gene
Genes (11): HOMER1, SLC2A5, CHAT, RAB11A, BAP1, TIMP1, GALR1, RPS6KB1, RBM3, GRM1, GNG2
